Paper: PMC11452505
Source: Rummagene, which extracts columns of genes from supplementary tables. Genes are given as human symbols even where the study used another organism, and not in the table's order.

Column: 41467_2024_52783_MOESM10_ESM.xlsx-SNHG26_ASO_group_enriched_peaks-Unnamed_10
Genes (344): AARD ABCA13 ACO1 ACOXL ACSS3 ADARB2 ADCY1 AGBL4 AGO1 AJAP1 AKAP1 AMTN ANKFN1 ANKRD35 AP1M1 APOL2 AQP1 ARAP2 ARPP21 ASB11 ASTL ATP2B2 ATP2C2 AVPR1A AXIN1 BAIAP2L1 BCAS3 BEAN1 BFSP1 BIN3 BLTP1 BPIFB4 BRDT C16orf78 C2orf72 C4orf33 C8B CABP1 CACNA1E CALN1 CAMK2G CAPN13 CAPN8 CBLN4 CBX3 CCDC149 CCDC178 CCDC61 CCDC63 CCNH CCR1 CDH19 CDH20 CDH23 CDON CDRT4 CEP192 CFAP47 CFAP54 CFAP61 CHD6 CHRM4 CIT CLDN16 CLPB CNGA2 CNTN4 CNTNAP5 COL4A2 COX6B1 CPPED1 CPSF6 CPZ CREB3L2 CSMD1 CSNK1D CSPG5 CT47C1 CTNNA3 CTNND2 CYP19A1 DAB2IP DAPK1 DAPK3 DCAF4L1 DCC DDX10 DENND1A DICER1 DMD DMRT3 DNAAF1 DOCK9 DPP6 DPY19L3 DROSHA DYNLT2B ECE1 EFR3A EIF3D EIPR1 EMB EPHA8 EPHB1 EPM2A ERC2 ERICH1 EXD3 FAM199X FER FGF16 FGF3 FHOD3 FIBIN FN3KRP FSTL4 FTL FZD8 GAB4 GABRA5 GABRB3 GAK GAS6 GATA3 GATA5 GBE1 GDF10 GDF6 GDI2 GGACT GIGYF2 GNG7 GRIA2 GRID1 GRIK2 GRIN1 GSC GSG1L GYS2 GZMH HEPH HIP1R HMGB1 HMHB1 HS6ST2 HTR1A ICE1 IFT38 IFT43 IFT70A IGF2BP2 IL15 IQCF3 IRF4 ITGA9 JHY JUN KAZN KCNH7 KCNIP3 KCNK2 KCTD8 KIAA0825 KIF16B KIF6 KIZ KLF4 KLHL13 KNDC1 LAMC3 LARP4B LDLRAD4 LGSN LIMS2 LPA LPO LRFN5 LRRC20 LRRC4C MAGEE1 MAGI2 MAP2K4 MAPK4 MEI4 MFSD1 MFSD6L MGAT4A MGAT5 MMUT MPRIP MRPL36 MSL3 MYH10 MYLK MYO7A NBDY NBEA NCKAP5 NDUFB7 NEDD4L NEK8 NEUROD4 NFASC NFATC2 NKD1 NLGN4X NPFFR2 NPS NRGN NTM NUDT14 OPCML OR2B11 OR6J1 OSBPL10 OTC OXCT1 OXTR PARP1 PBRM1 PCDH15 PCDH19 PCNX2 PDCD6IP PDE10A PDE4B PDZD4 PEPD PI16 PIGN PIK3AP1 PILRA PIWIL4 PLXNA4 POLR2F POMT1 POU6F2 PPP1R3A PRELID2 PREX1 PRSS38 PSD2 PTCHD1 PTPRG PTPRT PWWP3B RAB17 RAMACL RAP1GAP2 RASGEF1B RASGRF1 RBBP7 RBM19 RBMS3 REM2 RFX4 RICTOR RIDA RIN3 RNF183 RNGTT ROBO1 ROBO2 RTF2 RTN4 RUNX1T1 RXFP2 SAMHD1 SASH1 SCYL3 SDK1 SEPSECS SETBP1 SGIP1 SH2D4B SHANK2 SHQ1 SLC38A3 SLC68A1 SLC9A9 SLCO2B1 SLCO3A1 SLCO4C1 SLFNL1 SLIT3 SLITRK1 SORBS2 SOX6 SP4 SPACA1 SPANXB1 SPANXN1 SPOCK3 STMN4 SULT1C2 SUMO3 SV2C SYT16 TAFA4 TBC1D8 TDP1 TEKTIP1 TENT5C TERB2 TEX29 TEX52 TFCP2L1 TGIF2LX THSD7A TMEM132B TMEM132E TMEM221 TNRC6B TOM1L1 TPTE TRABD2A TREM1 TRHDE TRIOBP TRPS1 TSHZ2 TSPAN3 TTC39A TULP2 UBE3B UBQLN2 UBQLNL UNC80 VCX VIPR2 WDR1 WDR74 ZBTB40 ZBTB47 ZC3H3 ZC3HC1 ZCCHC24 ZDHHC11 ZFP42 ZNF143 ZNF273 ZNF275 ZNF521 ZNF536

Column: 41467_2024_52783_MOESM10_ESM.xlsx-SNHG26_ASO_group_enriched_peaks-Unnamed_11
Genes (342): AARD ABCA13 ACO1 ACOXL ACSS3 ADARB2 ADCY1 AGBL4 AGO1 AJAP1 AKAP1 AMTN ANKFN1 ANKRD35 AP1M1 APOL2 AQP1 ARAP2 ARPP21 ASB11 ASTL ATP2B2 ATP2C2 AVPR1A AXIN1 BAIAP2L1 BCAS3 BEAN1 BFSP1 BIN3 BLTP1 BPIFB4 BRDT C16orf78 C2orf72 C4orf33 C8B CABP1 CACNA1E CALN1 CAMK2G CAPN13 CAPN8 CBLN4 CBX3 CCDC149 CCDC178 CCDC61 CCDC63 CCNH CCR1 CDH19 CDH20 CDH23 CDON CDRT4 CEP192 CFAP47 CFAP54 CFAP61 CHD6 CHRM4 CIT CLDN16 CLPB CNGA2 CNTN4 CNTNAP5 COL4A2 COX6B1 CPPED1 CPSF6 CPZ CREB3L2 CSMD1 CSNK1D CSPG5 CTNNA3 CTNND2 CYP19A1 DAB2IP DAPK1 DAPK3 DCAF4L1 DCC DDX10 DENND1A DICER1 DMD DMRT3 DNAAF1 DOCK9 DPP6 DPY19L3 DROSHA DYNLT2B ECE1 EFR3A EIF3D EIPR1 EMB EPHA8 EPHB1 EPM2A ERC2 ERICH1 EXD3 FAM199X FER FGF16 FGF3 FHOD3 FIBIN FN3KRP FSTL4 FTL FZD8 GAB4 GABRA5 GABRB3 GAK GAS6 GATA3 GATA5 GBE1 GDF10 GDF6 GDI2 GGACT GIGYF2 GNG7 GRIA2 GRID1 GRIK2 GRIN1 GSC GSG1L GYS2 GZMH HEPH HIP1R HMGB1 HMHB1 HS6ST2 HTR1A ICE1 IFT38 IFT43 IFT70A IGF2BP2 IL15 IQCF3 IRF4 ITGA9 JHY JUN KAZN KCNH7 KCNIP3 KCNK2 KCTD8 KIAA0825 KIF16B KIF6 KIZ KLF4 KLHL13 KNDC1 LAMC3 LARP4B LDLRAD4 LGSN LIMS2 LPA LPO LRFN5 LRRC20 LRRC4C MAGEE1 MAGI2 MAP2K4 MAPK4 MEI4 MFSD1 MFSD6L MGAT4A MGAT5 MMUT MPRIP MRPL36 MSL3 MYH10 MYLK MYO7A NBDY NBEA NCKAP5 NDUFB7 NEDD4L NEK8 NEUROD4 NFASC NFATC2 NKD1 NLGN4X NPFFR2 NPS NRGN NTM NUDT14 OPCML OR2B11 OR6J1 OSBPL10 OTC OXCT1 OXTR PARP1 PBRM1 PCDH15 PCDH19 PCNX2 PDCD6IP PDE10A PDE4B PDZD4 PEPD PI16 PIGN PIK3AP1 PILRA PIWIL4 PLXNA4 POLR2F POMT1 POU6F2 PPP1R3A PRELID2 PREX1 PRSS38 PSD2 PTCHD1 PTPRG PTPRT PWWP3B RAB17 RAMACL RAP1GAP2 RASGEF1B RASGRF1 RBBP7 RBM19 RBMS3 REM2 RFX4 RICTOR RIDA RIN3 RNF183 RNGTT ROBO1 ROBO2 RTF2 RTN4 RUNX1T1 RXFP2 SAMHD1 SASH1 SCYL3 SDK1 SEPSECS SETBP1 SGIP1 SH2D4B SHANK2 SHQ1 SLC38A3 SLC68A1 SLC9A9 SLCO2B1 SLCO3A1 SLCO4C1 SLFNL1 SLIT3 SLITRK1 SORBS2 SOX6 SP4 SPACA1 SPANXB1 SPANXN1 SPOCK3 STMN4 SULT1C2 SUMO3 SV2C SYT16 TAFA4 TBC1D8 TDP1 TEKTIP1 TENT5C TERB2 TEX29 TEX52 TFCP2L1 TGIF2LX THSD7A TMEM132B TMEM132E TMEM221 TNRC6B TOM1L1 TPTE TRABD2A TREM1 TRHDE TRIOBP TRPS1 TSHZ2 TSPAN3 TTC39A TULP2 UBE3B UBQLN2 UBQLNL UNC80 VCX VIPR2 WDR1 WDR74 ZBTB40 ZBTB47 ZC3H3 ZC3HC1 ZCCHC24 ZDHHC11 ZFP42 ZNF143 ZNF273 ZNF521 ZNF536

Column: 41467_2024_52783_MOESM10_ESM.xlsx-Ctrl_ASO_group_enriched_peaks-Unnamed_10
Genes (418): ABCA13 ABCC12 ABCG1 ABHD5 ACO2 ACTB ADAM12 ADAM20 ADAMTS1 ADAMTS15 ADAMTS16 ADARB1 ADCK1 ADISSP AEBP2 AFAP1L2 AGAP1 AGO3 ALK ALOX5AP AMIGO3 AMOT ANG ANGPT1 ANK3 ANKHD1 ANKRD26 ANKRD27 ANXA10 ANXA2 ARHGAP21 ARHGEF17 ASCL2 ASS1 ATP2B2 ATP5F1B ATXN7L3B AVPI1 B3GNT7 BCAR3 BEND5 BLTP3B BMF BRCA1 BRWD1 C1QTNF7 C1orf202 C6orf118 C7orf25 C8orf90 CAB39 CACHD1 CACNB4 CALN1 CAMTA1 CARD11 CAV1 CAV2 CCDC59 CCDC85C CCNJL CD151 CD68 CD70 CD8B2 CDCP2 CDKN1A CELF5 CEP152 CEP83 CES2 CFAP126 CFAP418 CFAP44 CHAC1 CHAF1B CHRNE CHST10 CHURC1-FNTB CLEC16A COL23A1 COP1 COX4I1 CREBL2 CSF1R CSNK1E CTU2 CWH43 CXCR4 CYB5R3 DAPK1 DAZAP2 DCTD DDIT4 DDX6 DENND2D DENND3 DERA DGCR2 DHX30 DHX37 DISP3 DLGAP1 DMD DMXL2 DNAAF9 DNAH9 DOCK4 DPP9 DPYSL5 DSCAM DUSP22 DUSP7 DYNC1LI1 EBLN1 EMILIN2 ENO4 ENPP3 ENPP6 EPAS1 EPB41L1 EPG5 EPHA3 EPSTI1 ESYT1 EYA2 F3 FAH FAM131C FAM171A1 FAM3C FAT3 FBRSL1 FBXL17 FILIP1 FN1 FOXO3 FRMD4B FRMPD1 FST GABRB3 GALK1 GALNT14 GAPDH GAPVD1 GAS2 GCFC2 GNAL GNG7 GNGT2 GPATCH1 GPATCH8 GPC3 GPD2 GPHN GPR161 GPR45 GRAMD2A GRB10 GRID1 GTF3A GTF3C3 H2AC1 H2BC13 HAAO HAP1 HCFC1R1 HECTD4 HES7 HJV HOOK2 HTR5A IDI2 IFNB1 IGDCC3 IGLL5 IL36A INSL4 IPO8 IQCH IRF8 IST1 JADE1 JAKMIP1 KCNB1 KCNH7 KCTD2 KDELR2 KIAA1614 KIF11 KIF3C KLF6 KLF7 KLHDC4 KLHL3 KLHL4 KNL1 KPNA2 KRABD2 KREMEN1 KRT14 KRT17 KRT5 LACTBL1 LAMA3 LAMB3 LARGE1 LBP LHPP LPP LRCH3 LRMDA LRRC38 LRRC43 LTA4H MACROH2A2 MAGED1 MAN1C1 MAP1LC3A MAP1LC3B MARK2 MARK4 MATN1 MCM10 MDM4 MED9 MFNG MGMT MORC3 MPZL1 MRPL49 MRPS22 MT2A MTMR14 MTMR7 MUC17 MYCBP2 MYL6 MYO15B MYO1G MYO1H MYOM1 MYT1L NARF NBPF1 NBPF20 NCAM1 NEDD9 NEO1 NFIC NKX2-2 NLRC5 NOP14 NOP16 NPSR1 NUP188 OR1F1 OR2V2 OR52R1 OR6S1 OSBP2 P2RY11 PABPN1 PALLD PALM PAX3 PCDH17 PER1 PFKP PGBD5 PHF3 PHLDA1 PHTF1 PKD1L1 PLAGL1 PLAU PLEC PLEKHH1 PLLP PLXDC1 PLXNA4 PMAIP1 PNPLA7 POLG PPA1 PPP1R13B PPP2R2C PPP6R3 PRDM2 PRKCB PRKCH PRKN PRR14L PRRC2C PRRX2 PRSS16 PSMB10 PTCH2 PTOV1 PTPRS PTPRT PXN PYHIN1 RAB11A RAB32 RABAC1 RAD23A RAD52 RAI1 RAPH1 RASAL3 RBFOX3 RCAN3 REG1B RGS10 RLBP1 RNASE11 RNF220 RNF225 RNFT2 RPL13 RPTOR RYR3 S100A2 S100A6 SACK1E SACM1L SAMD12 SBK2 SCAF1 SCAPER SCIMP SDK1 SEC14L1 SELENOM SEPSECS SETD7 SGK1 SHF SHH SHROOM2 SLC22A10 SLC22A11 SLC24A2 SLC27A6 SLC2A1 SLC37A3 SLC47A1 SLC6A4 SLC6A6 SLCO3A1 SMARCA2 SMIM31 SMPX SNAPC5 SPANXN4 SPIRE1 SPSB3 SSBP3 STC1 STK32B STK38 STX11 SUSD4 SYK SYNJ2 SYTL3 TALDO1 TCERG1L TDRD12 TDRP TEAD4 TECRL TECTA TENT4A TFCP2L1 TGDS THBS1 THSD4 THUMPD3 TNRC6C TNS4 TOR3A TPI1 TRIM41 TRIM55 TRIM7 TRIML1 TRPM4 TSGA10 TSSK1B TTC28 TTC39A TTLL5 TUBGCP4 TUSC3 UBC USP13 USP31 VCL VMA22 VPS45 VPS4B VPS9D1 WDFY3 WDR27 WSCD2 XYLB XYLT1 ZBTB10 ZBTB7C ZFP36L1 ZFP36L2 ZNF124 ZNF418 ZNF518A ZNF722 ZNF814

Column: 41467_2024_52783_MOESM10_ESM.xlsx-Ctrl_ASO_group_enriched_peaks-Unnamed_11
Genes (420): ABCA13 ABCC12 ABCG1 ABHD5 ACO2 ACTB ADAM12 ADAM20 ADAMTS1 ADAMTS15 ADAMTS16 ADARB1 ADCK1 ADISSP AEBP2 AFAP1L2 AGAP1 AGO3 ALK ALOX5AP AMIGO3 AMOT ANG ANGPT1 ANK3 ANKHD1 ANKRD26 ANKRD27 ANXA10 ANXA2 ARHGAP21 ARHGEF17 ASCL2 ASS1 ATP2B2 ATP5F1B ATXN7L3B AVPI1 B3GNT7 BCAR3 BEND5 BLTP3B BMF BRCA1 BRWD1 C1QTNF7 C6orf118 C7orf25 C8orf90 CAB39 CACHD1 CACNB4 CALN1 CAMTA1 CARD11 CAV1 CAV2 CCDC59 CCDC85C CCNJL CD151 CD68 CD70 CD8B2 CDCP2 CDKN1A CELF5 CEP152 CEP83 CES2 CFAP126 CFAP418 CFAP44 CHAC1 CHAF1B CHRNE CHST10 CHURC1-FNTB CLEC16A COL23A1 COP1 COX4I1 CREBL2 CSF1R CSNK1E CTU2 CWH43 CXCR4 CYB5R3 DAPK1 DAZAP2 DCTD DDIT4 DDX6 DENND2D DENND3 DERA DGCR2 DHX30 DHX37 DISP3 DLGAP1 DMD DMXL2 DNAAF9 DNAH9 DOCK4 DPP9 DPYSL5 DSCAM DUSP22 DUSP7 DYNC1LI1 EBLN1 EMILIN2 ENO4 ENPP3 ENPP6 EPAS1 EPB41L1 EPG5 EPHA3 EPSTI1 ESYT1 EYA2 F3 FAH FAM131C FAM171A1 FAM3C FAT3 FBRSL1 FBXL17 FILIP1 FN1 FOXO3 FRMD4B FRMPD1 FST GABRB3 GALK1 GALNT13 GALNT14 GAPDH GAPVD1 GAS2 GCFC2 GNAL GNG7 GNGT2 GPATCH1 GPATCH8 GPC3 GPD2 GPHN GPR161 GPR45 GRAMD2A GRB10 GRID1 GTF3A GTF3C3 H2AC1 H2BC13 HAAO HAP1 HCFC1R1 HECTD4 HES7 HJV HOOK2 HTR5A IDI2 IFNB1 IGDCC3 IGLL5 IL36A INSL4 IPO8 IQCH IRF8 IST1 JADE1 JAKMIP1 KCNB1 KCNH7 KCTD2 KDELR2 KIAA1614 KIF11 KIF3C KLF6 KLF7 KLHDC4 KLHL3 KLHL4 KNL1 KPNA2 KRABD2 KREMEN1 KRT14 KRT17 KRT5 LACTBL1 LAMA3 LAMB3 LARGE1 LBP LHPP LPP LRCH3 LRMDA LRRC38 LRRC43 LTA4H MACROH2A2 MAGED1 MAN1C1 MAP1LC3A MAP1LC3B MARK2 MARK4 MATN1 MCM10 MDM4 MED9 MFNG MGMT MORC3 MPZL1 MRPL49 MRPS22 MT2A MTMR14 MTMR7 MUC17 MYCBP2 MYL6 MYO15B MYO1G MYO1H MYOM1 MYT1L NARF NBPF1 NBPF20 NCAM1 NEDD9 NEO1 NFIC NKX2-2 NLRC5 NOP14 NOP16 NPSR1 NUP188 OR1F1 OR2V2 OR52R1 OR6S1 OSBP2 P2RY11 PABPN1 PALLD PALM PAX3 PCDH17 PER1 PFKP PGBD5 PHF3 PHLDA1 PHTF1 PKD1L1 PLAGL1 PLAU PLEC PLEKHH1 PLLP PLXDC1 PLXNA4 PMAIP1 PNPLA7 POLG POU5F1B PPA1 PPP1R13B PPP2R2C PPP6R3 PRDM2 PRKCB PRKCH PRKN PRR14L PRRC2C PRRX2 PRSS16 PSMB10 PTCH2 PTOV1 PTPRS PTPRT PXN PYHIN1 RAB11A RAB32 RABAC1 RAD23A RAD52 RAI1 RAPH1 RASAL3 RBFOX3 RCAN3 REG1B RGS10 RLBP1 RNASE11 RNF220 RNF225 RNFT2 RPL13 RPTOR RYR3 S100A2 S100A6 SACK1E SACM1L SAMD12 SBK2 SCAF1 SCAPER SCIMP SDK1 SEC14L1 SELENOM SEPSECS SETD7 SGK1 SHF SHH SHROOM2 SLC22A10 SLC22A11 SLC24A2 SLC27A6 SLC2A1 SLC37A3 SLC47A1 SLC6A4 SLC6A6 SLCO3A1 SMARCA2 SMIM31 SMPX SNAPC5 SPANXN4 SPIRE1 SPSB3 SSBP3 STC1 STK32B STK38 STX11 SUCLA2 SUSD4 SYK SYNJ2 SYTL3 TALDO1 TCERG1L TDRD12 TDRP TEAD4 TECRL TECTA TENT4A TFCP2L1 TGDS THBS1 THSD4 THUMPD3 TNRC6C TNS4 TOR3A TPI1 TRIM41 TRIM55 TRIM7 TRIML1 TRPM4 TSGA10 TSSK1B TTC28 TTC39A TTLL5 TUBGCP4 TUSC3 UBC USP13 USP31 VCL VMA22 VPS45 VPS4B VPS9D1 WDFY3 WDR27 WSCD2 XYLB XYLT1 ZBTB10 ZBTB7C ZFP36L1 ZFP36L2 ZNF124 ZNF418 ZNF518A ZNF722 ZNF814

Column: 41467_2024_52783_MOESM11_ESM.xlsx-PeakCalling_qValue_0_05-Unnamed_10; 41467_2024_52783_MOESM11_ESM.xlsx-PeakCalling_qValue_0_05-Unnamed_11
Genes (30): ABLIM1 AFF3 AHDC1 ANKRD62 CAPN5 COQ8A CYP17A1 DACT2 DGKD DISP3 EFEMP2 EFNB1 GGTA1 GPC2 GYPA KCNK6 KDM4B LAMB3 LOC101929614 MFSD6L OAS3 PADI2 PDS5A PEMT PLEC RAMP3 RASGEF1B RET SLC12A5 SLURP1

Column: 41467_2024_52783_MOESM14_ESM.xlsx-Figure_5N-Unnamed_1
Genes (11): CTCF EGR1 FOXO1 FOXO3 JUN KLF4 MYC NR3C1 SRF STAT3 TEAD1

Column: 41467_2024_52783_MOESM14_ESM.xlsx-Figure_S3A-I-Unnamed_2
Genes (5): COL1A1 COL3A1 MKI67 S100A7 S100A8
